Paper: PMC6857773
Source: Rummagene, which extracts columns of genes from supplementary tables. Genes are given as human symbols even where the study used another organism, and not in the table's order.

Column: mv-v25-679.nxml--Family
Caption: females and 4 males from 9 families with pathogenic variants of ABCA4 were evaluated (**Table 1**)  Clinical features of ABCA4-associated retinopathies in Korean patientsIDF1F2F3F4F5F6F7F8F9
Genes (8): ATP5PF, F2, F3, F5, F7, F8, F9, ID1
